Paper: PMC12508912
Gene lists read by software from the paper's tables and supplementary files (Rummagene). Names were converted to human gene symbols, whatever the organism studied; row order is not kept.

Column: mmc1.docx-1-Gene
Genes (6): BGLAP, BMP2, GAPDH, HSPA1A, RUNX2, SERPINH1
